Paper: PMC12146482
Source: Rummagene, which extracts columns of genes from supplementary tables. Genes are given as human symbols even where the study used another organism, and not in the table's order.

Column: tbaf004.nxml-Table_1-Target_antigen
Genes (8): CD19, CD22, CD33, ERBB2, TACSTD2, TF, TNFRSF17, TNFRSF8
